Paper: PMC12087809
Gene lists read by software from the paper's tables and supplementary files (Rummagene). Names were converted to human gene symbols, whatever the organism studied; row order is not kept.

Column: JOIM-297-642.nxml-Table_3-Unnamed_0
Genes (6): DNMT3A, ASXL1, TET2, PPM1D, JAK2, TP53

Column: JOIM-297-642-s001.docx-0-Table_S1_Driver_genes_and_variants_queried_for_the_detection_of_CHIP
Genes (58): BRAF, PPM1D, IDH1, STAG2, ZRSR2, CREBBP, TP53, FLT3, DNMT3A, RAD21, ETV6, PHIP, CUX1, SUZ12, BCORL1, ETNK1, NF1, GNB1, SETD2, GNAS, SMC3, SETDB1, NPM1, CTCF, GATA2, MPL, KRAS, IDH2, BRCC3, CEBPA, SRSF2, EZH2, SF3B1, EP300, TET2, BCOR, NRAS, SMC1A, KDM6A, CSF3R, PTPN11, ASXL1, PHF6, SETBP1, PRPF40B, CBL, RUNX1, U2AF2, PRPF8, PDS5B, U2AF1, ASXL2, WT1, IKZF1, EED, CBLB, KIT, JAK2
